Paper: PMC5514149
Gene lists read by software from the paper's tables and supplementary files (Rummagene). Names were converted to human gene symbols, whatever the organism studied; row order is not kept.

Column: 41598_2017_Article_5907.nxml--Activin_pathway
Caption: a substantial number of activin and TGF-β members correlated on the mRNA level (Table **1**)  Strong correlation of mRNA expression of activin and TGF-β pathway membersTGFB3TGFB1TGFBR1TGFB2TGFBR2
Genes (5): ACVR1, ACVR1B, ACVR2A, ACVR2B, INHBA

Column: 41598_2017_Article_5907.nxml--TGF-β_pathway
Caption: a substantial number of activin and TGF-β members correlated on the mRNA level (Table **1**)  Strong correlation of mRNA expression of activin and TGF-β pathway membersTGFB3TGFB1TGFBR1TGFB2TGFBR2
Genes (5): TGFB1, TGFB2, TGFB3, TGFBR1, TGFBR2
